Source: Rummagene, which extracts columns of genes from supplementary tables. Genes are given as human symbols even where the study used another organism, and not in the table's order.

Genes (63): GRIA4, CMC1, EYA4, WIPF2, PCDH7, HERC1, SLC9A7, SHISA9, CCSER1, KDM4C, EFNA5, DGKI, SLC25A30, PDGFD, TMEM181, ESD, OPHN1, TNS3, DIS3L2, BNC2, SOX6, SUMF1, AFF2, GLIS1, TARBP1, UTP4, UPF1, SYTL5, DNM3, CCDC12, SASH1, FBXL17, FGF9, NRIP1, PDZRN4, GRID2, PLCG2, MBOAT2, DNAJC1, POLR3B, DYM, HAS3, CA10, AR, R3HCC1L, GHR, EPS8, BCAS1, DMD, EXOC6B, L3MBTL3, PDZD2, EDC3, NT5E, ROBO2, GCNT1, PCYT1B, ARHGAP26, HACD2, NFIB, PTPRD, DLG2, DOK6
Column: Table2.xlsx-Sheet4-Unnamed_5

Genes (73): BCAS1, PTPRD, DNM3, LRRIQ1, L3MBTL3, GRIA4, R3HCC1L, SYNDIG1L, TMEM181, ROBO2, CCSER1, ESD, CA10, NFIB, NRIP1, TARBP1, POLR3B, PDZD2, GHR, TSPAN19, FGF9, CMC1, DOK6, CCDC12, SHISA9, GCNT1, SLC9A7, UTP4, DLG2, TNS3, HERC1, GRID2, PLCG2, OPHN1, AFF2, EXOC6B, UPF1, SOX6, SASH1, DYM, NCOR2, NT5E, EFNA5, EPS8, METAP1D, SETMAR, HACD2, DMD, PLAAT5, SLC25A30, VRTN, SUMF1, AR, DGKI, KDM4C, PDZRN4, EDC3, PCDH7, LGALS12, GLIS1, DIS3L2, DNAJC1, EYA4, MBOAT2, HAS3, BNC2, CHN2, SYTL5, ARHGAP26, FBXL17, DLX1, PDGFD, PCYT1B
Column: Table1.xls-Sheet1-WIPF2

Paper: PMC11668752
